Gene lists read by software from the paper's tables and supplementary files (Rummagene). Names were converted to human gene symbols, whatever the organism studied; row order is not kept.

Genes (501): ABCB9, ABHD2, ACACA, ACBD4, ACO1, ACSL1, ACSL4, ACTG1, ADA2, ADAMTS19, ADAMTSL5, ADARB1, ADCY6, ADGRG6, ADM, ADORA3, AFF1, AIMP1, AK2, AKT1S1, ALAS2, ALDH1L2, ALDOA, AMMECR1L, AMN1, ANKAR, ANKRD54, ANKZF1, APAF1, APLP2, AREG, ARHGAP10, ARHGEF28, ARMC8, ATE1, ATF3, ATG16L1, ATG2A, ATL2, ATOSA, ATP2B1, ATP6AP2, ATXN2L, AZU1, BACH2, BBS1, BCAP29, BCAS4, BCL2L12, BCL3, BIN1, BIVM-ERCC5, BPI, BPTF, BRD2, BTAF1, BTNL8, BUB1B, C12orf43, C1QTNF6, C4orf50, CACNA1E, CAMP, CANT1, CAPN1, CARD8, CARHSP1, CASP1, CCL7, CCNJ, CD200R1, CD274, CD83, CDC37, CDC40, CDHR1, CDHR2, CDIN1, CDK17, CEACAM1, CEACAM3, CEACAM6, CEACAM8, CEMIP, CFL1, CHD4, CHIT1, CHTF8, CIMIP2A, CIRBP, CITED2, CLASP2, CLIP1, CMIP, CNDP2, CNOT2, COL17A1, COL6A3, COXFA4L3, CRACD, CREB3L2, CRISP3, CSF3R, CTDSPL2, CTNNB1, CTNND1, CTSD, CUX1, CXCL11, CXCL2, CXCL8, CYB561, DAG1, DAPK1, DEFA1, DEFA3, DEFA4, DENND3, DEPDC5, DGKZ, DHX16, DLG1, DLK1, DNAJB1, DNM2, DOK3, DOT1L, DRG1, DSE, DST, DUOX2, DUSP3, EGR1, EGR2, EGR3, EIF5, ELAC2, ELANE, ELL, EMSY, EPB41L2, EPHX1, ERG, ERLEC1, ERMN, ETS1, EVC, EXTL3, F13A1, FAM107A, FANCI, FBXL15, FBXO3, FBXO38, FCER1A, FCRLA, FES, FGF2, FGFR2, FGFR4, FGR, FLCN, FN1, FOS, FUT5, FXYD6, FYN, GABPB1, GANAB, GCLC, GET4, GFAP, GFI1, GNAI2, GNAS, GOLGA3, GPAT3, GPAT4, GPI, GPR19, GPR3, GPS2, GRK2, GZMB, HACD1, HBEGF, HES1, HHEX, HIPK3, HK1, HLA-A, HLA-F, HNRNPA1, HOMEZ, HOPX, HP1BP3, HRH4, HSD17B4, HTR2B, ICE2, IDS, IFI16, IKZF5, IL1B, IL1RAP, IL1RN, INHBA, INO80B, INSL4, INTS11, ITGA6, ITPR2, IVNS1ABP, JPT2, JRK, KCNIP2, KCNJ16, KCNMA1, KCNN3, KCNN4, KDM4C, KIAA0586, KIF1B, KIF23, KIF3A, KPNA5, LAMB3, LANCL1, LCN2, LEF1, LFNG, LGALS8, LIAS, LIMK2, LONRF1, LRP1, LRRC37B, LTBR, LTF, LUC7L2, LUZP1, LYPLA1, LYZ, MACF1, MAFG, MAGED2, MAMLD1, MAP3K8, MAP7D2, MAPRE2, MAZ, MBP, MCM6, MECP2, MGAM, MGST1, MICU1, MMP8, MN1, MPI, MPO, MPP7, MS4A3, MT1E, MT1G, MT1H, MT1X, MT2A, MUC17, MUC5AC, MYB, MYO1D, MYO9B, MYOF, NABP1, NAIP, NAPSA, NBAS, NCKAP5, NCOA4, NEB, NEK6, NFAT5, NFE2, NFE2L2, NIF3L1, NISCH, NOL10, NOS3, NR4A3, NRARP, NRIP1, NSA2, NSD1, NT5C3A, NTAN1, NUDT1, NUDT16, NUSAP1, NVL, NXPE3, OLR1, OSBPL10, PAAF1, PARD3B, PAXIP1, PCDHB15, PCOLCE2, PDIA6, PDLIM2, PDP1, PER1, PFKFB3, PGAP4, PIAS3, PIK3R5, PIN4, PITPNM1, PKD1, PLAU, PLEKHG1, PLEKHG4B, PLPPR4, PNKD, POR, PPARD, PPIA, PPIP5K2, PPP1R12A, PRDM10, PRKCB, PRKCD, PSD2, PSMD2, PTGER3, PTGS2, PTMS, PTPRZ1, PXK, QKI, RAB40C, RAB43, RABGGTA, RALGAPA2, RAPH1, RASD2, RAVER1, RBCK1, RBM5, RECQL4, REL, RELT, REXO2, RFX5, RGS6, RGS9, RIC1, RNASE3, RNF167, RNF38, RNF41, RPL36A, RPL8, RRP12, RTN4, RUNX2, S100A1, SAAL1, SAMHD1, SAMSN1, SANBR, SAP130, SAT1, SCARB1, SCARB2, SCN11A, SEC24D, SELENOW, SEMA4A, SEMA4D, SEMA6A, SEPTIN11, SERINC4, SERPINB10, SERPINB2, SF1, SH3GL1, SH3PXD2A, SIAH1, SIGLEC10, SLAMF1, SLC11A2, SLC16A3, SLC23A2, SLC25A25, SLC35B2, SLC41A3, SLC4A1AP, SLC4A3, SLC9A6, SLMAP, SMAD3, SMARCC2, SMARCE1, SMC4, SNAI1, SPATA13, SPDL1, SPG7, SPON2, SRP54, SRPK1, SSBP3, ST3GAL4, STAG2, STAG3, STAT6, STOX1, STRADA, SYNE1, SYNGAP1, SYTL3, TAF6, TAMALIN, TANGO2, TAPBP, TBC1D10B, TBC1D30, TBKBP1, TBL1XR1, TBL2, TBPL1, TCAF2, TCN1, TDRP, TES, TFCP2L1, TGOLN2, THEMIS2, TIMM50, TIMM8B, TKTL1, TMCC3, TMEM185A, TMEM33, TMEM52B, TMEM89, TNFAIP3, TNFSF14, TNIK, TNIP1, TNRC6C, TOMM40, TP53, TRAF4, TRIM11, TRPV4, TSC2, TTC17, TTC23, UBALD1, UBAP2L, UBE2A, UBE2C, UBR4, USP16, USP21, USP32, UVSSA, VAV1, VEZF1, VPS13A, WIZ, WSB1, YOD1, ZBTB21, ZBTB7C, ZC3H12C, ZDHHC5, ZEB1, ZFAT, ZFP1, ZFP36, ZFP64, ZGPAT, ZHX2, ZMYND8, ZNF18, ZNF180, ZNF195, ZNF24, ZNF260, ZNF286A, ZNF331, ZNF407, ZNF546, ZNF547, ZNF573, ZNF676, ZNF677, ZNF83
Column: medscimonit-26-e922426.nxml--Symbol
Caption: relative gene expressions were evaluated by the 2−ΔΔCt method. Primer sequences are shown in **Table 1**  Primer sequencesEGR1EGR3IL1BCXCL8PTGS2ACTB

Genes (6): ACTB, CXCL8, EGR1, EGR3, IL1B, PTGS2
Column: medscimonit-26-e922426.nxml--Genes
Caption: relative gene expressions were evaluated by the 2−ΔΔCt method. Primer sequences are shown in **Table 1**  Primer sequencesEGR1EGR3IL1BCXCL8PTGS2ACTB

Paper: PMC7032534
